Paper: PMC8005492
Gene lists read by software from the paper's tables and supplementary files (Rummagene). Names were converted to human gene symbols, whatever the organism studied; row order is not kept.

Column: NIHMS1669194-supplement-19.xlsx-Suppl__Table_2-Unnamed_1
Caption: fusion-positive RH18 cells. The efficiency of FOXF1 knockdown was 90% (Suppl. Fig. S10A-B and **Suppl. Table 1**)
Genes (2441): TNPO1 PTPRD PRDM9 TGFBR3 UBE3C ITIH6 CDH19 EIF2AK3 CCDC149 NAAA CHST8 GDPD4 OTP DISP1 MPPED2 GIT2 CENPE UST PTPRZ1 TP53I3 NACA TMEM263 RPGRIP1L PROM1 IMMP2L MFHAS1 PALLD ITCH ASB5 LRRC4C MSTN ITGA6 EXOC7 GPC3 GPHN KLB TRAK2 ANK3 STK33 RAD51AP2 RPS19BP1 PRL SYNDIG1 TENT5A CFL2 PLSCR1 DAAM2 ZNF81 AMPD3 FAM186A SLC9B1 FAM151B SIL1 SLITRK1 OSBPL8 NAALADL2 FBXO25 COLQ VSTM2L FBXL17 C5orf15 OLIG1 SLF2 ADAR PTPRO TSPEAR SSBP3 CD58 PLEKHG7 KCNH7 INPP4A ODF4 GRHL2 NFX1 SMARCA2 SUSD4 MEGF9 CDK17 PABIR2 DDHD1 ANO10 ALG9 CADM1 PRKCE AP3B1 DDIT4L MTUS1 ALDH1B1 LRIG1 NCS1 CHN1 GRM7 GALNTL6 AKNAD1 KLHL29 PHLDB2 GABRG1 AUTS2 ME3 SKAP2 FHAD1 C9orf152 ITPR1 LYZL1 CHODL TLR5 DMRT2 SAMD13 TBX18 KCNJ6 TNKS ACYP2 CRYAA ARHGAP10 RMDN2 ACO1 CLU MICU2 KCTD12 ANXA10 CLHC1 COL21A1 PRMT2IP UBE3D KAT6A ACVR2A ATM WRN VGLL4 EIPR1 SIM1 TFCP2L1 MYCN TCHHL1 HDIP1 ASB4 LPAR1 CA12 TRAPPC9 ATP2A2 CTSO FRMD4B SNCA TMEM231 MYBPC1 RAP2B SPRED1 LRP1B HLX EDNRA ERICH1 CHI3L2 ING3 CTTNBP2NL POLR3B ZBTB18 CDC42EP3 BOC CD160 COPS4 PRUNE2 ATP5MC2 DHRS12 GPC5 ATG10 MEGF10 CHSY1 DHX15 G2E3 TMCC3 HLCS DGCR6 C16orf95 ARL5A CAPN9 TLE4 TLN2 RNF150 CRACD SAXO1 ZSWIM6 PBX4 PITPNA GNGT1 SNRPC USP9X FOXL2NB ECHDC3 RSPH1 FTCDNL1 TMX3 MMP20 TGM2 WASF3 SRD5A3 TBX15 FAM3C FAM174B CLOCK FILIP1 NFASC MCFD2 SUCLG2 IRAK3 KDR XXYLT1 ALDH8A1 LRIG3 ANKRD28 NGLY1 KCTD19 BAALC GLDC LIMA1 FABP7 TMEM123 PPARA FUT5 FBXW11 SSUH2 TBC1D5 TAOK3 CTPS2 ZFAND5 MAP3K4 THBS1 UBP1 SIGLEC11 PSMD7 TNS3 ALK GPR107 BEND6 CCNI POLR1D LIX1 GASK1B LRPPRC CEP152 SS18 MSH3 ASZ1 DICER1 HECW2 RFC2 ACTN4 AP1S2 TMEM205 PCDH19 PTPRK TMCO5A BCO1 LRCH3 ESM1 SH3PXD2B NTN4 HEG1 RNF6 FLT1 USP29 ANKS1A PDE4B CDH7 CR2 PSMG1 TACC2 SPATA13 TRIT1 CNOT2 ETV1 MEF2A SNX29 TP63 MSI2 TAB2 PPP4R3C CD59 USP38 STK3 PUS7 SORCS1 FOXL1 FOXJ3 TRPM2 KCNAB1 PBX1 ZIC4 DNM1L QTMAN SLC27A6 ENPEP LYG1 LARGE1 GNRHR CDH12 HEBP2 GOLM1 OPHN1 SORT1 NAV2 TIMP2 EXT2 ADGRG6 STOX1 NRG1 ADK NUP160 ZCCHC7 TBKBP1 MTPAP TLL1 DCLK1 LMAN2L SAMD9 GALK2 CRX FGF14 ZNF57 ARHGAP24 SLC24A2 PAQR8 OGDH TMEM184B CNTN5 FGFR2 HPCAL1 XRCC4 SLC4A10 FRY TGFBR1 FCHSD2 NCOR2 PXDNL FRAS1 EPHA4 CPSF6 FAM227B MAPRE2 LAMC1 RNASET2 KANSL1 CAVIN4 PLEKHA8 ITSN1 ZNF292 PPM1B KIAA1755 REV3L DLEU7 PCDH9 PLAU NXN SRP9 ADAMTS9 ABLIM2 ABI3BP A2M BMAL1 TTC17 GRM3 USP31 HNRNPLL SLC10A2 CASK TAFA1 PLCL1 NKX2-4 BARHL2 ACOT11 JARID2 RAPGEF4 UGP2 TOM1L2 ERBB4 NT5E VAV3 ATP8B4 SNX18 FAM124A DAOA ALCAM TRIO EDAR KLHL13 NOSTRIN PROX1 NSUN2 RIGI SELPLG ANGPT1 OLFM3 BCAS3 THSD4 KIAA0825 DEAF1 PIWIL3 COL4A1 USP22 KCTD20 CCDC170 ZNF668 USP47 CHD2 LMNTD1 CLSTN2 MARK3 MGMT KIAA0232 PARP1 FOXD1 FLCN ENDOD1 CDK19 ASPHD2 SLC38A10 ZNF618 TUSC1 SCG2 TRPC5 SOX5 UBAC1 PRKG1 PKP4 ZNF367 GNAI1 MANBAL BACH2 SLC25A24 COL5A2 COL1A2 TMEM120B ADAMTS6 SNTB1 ALOX5AP ITGBL1 CD101 PHLDA1 HUNK CAMKMT AMOTL1 GAB1 ABCC4 MYO19 METTL25 IRF2BPL WWTR1 GNA14 TTN C1orf198 PITRM1 FDX1 STOML3 RPTOR ACSS3 C2orf76 KIF3B FAM13A FAM20A GNAT3 OSTN TRIM33 SCARA5 CUX1 MAPK10 RARB SIAH3 SCFD2 LRRTM4 PCCB SLC7A2 COL11A1 DRC11 HDAC4 FAR2 SOX9 TXNRD1 IL17RD ECT2L UBXN2B PROC PDE10A VDAC3 RPS6KC1 CRTAM HTR2C CEP97 DUSP14 SLC15A1 HDAC9 SPRY3 LMO4 SGF29 DUSP10 PTPN18 DRC9 NFIB GSTO2 GRK3 NCK1 MXD3 SLC13A4 SOD3 MAP2K6 ZWINT SLC6A15 MAML3 TNFRSF19 NMBR SETD5 INSR GCM1 FAM193B CHRNB3 NEURL1 PPFIBP1 RALGPS2 MDH2 SCRN1 LRRC58 ERICH5 ELAVL2 NPY GMPR ACOD1 ATOH8 PLEKHA6 ARFIP1 FLVCR1 FOSL2 HMGA2 PRICKLE2 ANKRD29 CFAP20DC CAAP1 ABCC1 ACTL7A CORO1C ABAT ERAP2 ZNF614 GANC MCUB COL28A1 MDFIC ODAD2 SLC6A1 ARHGEF38 EPB41L5 PLS3 LAPTM4A DIS3L SLC35F1 PPP1R3B RAPGEF5 SRBD1 NR3C1 RAB8B MMP3 COL12A1 NDST3 FLNB TMEM131 RALY PINX1 SUN1 RBFOX1 FGF20 PSEN2 SCIN AXIN2 MAPK6 PSMA5 ATG7 RNF139 GHSR CD109 TP53AIP1 MAP2K1 INO80D WARS1 TMEM26 PDX1 STOM CCDC190 CTNNBL1 MET BMP5 PREP SLC47A2 ITIH5 BRINP3 OCLN ADGRB3 C10orf67 AKT3 ATP6V1H FOXN2 ST6GALNAC5 ADGRV1 CGN FOXP2 ENOX1 SLC38A11 MAP4K4 SYNPO AP4E1 FBXO16 FSIP2 TTLL11 ZNF366 NCOR1 CYP39A1 ACOXL DPYSL3 TFEC MICU1 USP46 SLC35F3 NUDT12 PACRG LGR5 AQP9 AKAP12 RAB31 FSAF1 SVEP1 AGO4 MEX3B CHCHD3 TINAGL1 SLC35H1 ITPKB PARD6B ALPK1 B4GALT5 FGF9 CDKN3 RUNX1T1 SLC28A3 TBCD SLC47A1 ZFHX3 SYTL3 PPP1R9A BCL6 SERINC5 ARHGAP26 SLCO4C1 ZBTB20 SIRT2 ASTN2 CPB1 EZH2 MAGI1 APBB2 CTLA4 CLIP1 ENC1 CYP24A1 PBXIP1 CDH23 PDGFC MUSK KDM3A ECT2 ANKS3 DENND4A PUS7L PKN2 EXOC4 DOCK10 ALX4 PPP1CC KIF25 RALGAPA2 CNTN3 SRD5A2 SEMA6A LRRN1 LUZP2 DNAAF19 DAPL1 USP24 ECRG4 FANK1 ISX SORBS2 TSPAN12 FHL2 ARL14EP MAML2 WDR27 TFG ANKRD33B NOVA1 ACTN2 ATP2A3 TOX FLRT2 SRRM4 ZNF407 CTNNA3 JMJD1C CCDC34 HAAO SP3 MYOF SCG5 COX10 SGK1 SPP2 MN1 TRPS1 LMO3 CMIP TMEM232 PPP2R2A ATXN7L1 PSIP1 LCLAT1 FBXO8 RASSF6 CEP68 SPOCK1 NR2F2 NRBF2 THAP12 MVB12B PPP3CC HCK THSD7B ARCN1 PTK2 JPH2 SESTD1 SIK1 BCAS1 IGSF5 YPEL2 CEP85 BMF TCF4 CCDC88A ZC2HC1A MCOLN2 EYA2 GGA2 UNC5B HAS2 FSTL4 ADGRL4 FBXL7 ACVR1 TCP11L2 RGPD4 GOLM2 JCAD GAD2 SOX14 LHFPL3 SLCO5A1 CBLN4 TBC1D19 DOCK4 TTLL7 TCP11 LRRC8D MYOZ2 USP13 FAM171B MCU FHDC1 PGM2 FAM47E-STBD1 COBL OR4D10 CCND2 NSMCE1 CAMTA1 PPP1R12A ZNRF2 PIEZO2 RIN2 KRT86 PLAAT1 ICA1L DTD1 TACR1 GXYLT1 STX8 GADL1 RASL11A CCL25 PARD3 RNF24 DLG2 MAP3K13 NBAS SLC22A8 GCA SLC34A2 NELL1 KCNIP1 BCL2L13 OLA1 TRAM1L1 EFNA5 ADAMTS14 TOP1 CLEC6A ASCL2 PXT1 CELA3B FOXP1 ADGRA3 SLC24A4 TNC SPANXC SST NPTN SLC46A3 PLXNC1 CADPS ZDHHC14 SPATS1 KCNMB2 CBLN2 ERMARD MIPEP PDE4DIP RFTN1 ARHGAP42 TRUB1 OR13G1 CDC73 POU3F4 USH2A WDR44 CEP57L1 WEE1 TSC22D2 XIRP2 ZMAT3 BMP2K TARS1 NCOA1 SVIL NFKB1 CSTF3 CAP1 DNAJC1 CBLB RBFOX2 SIK2 BLTP1 GALNT9 AFAP1L2 MYO10 AFF3 TRDMT1 LRRFIP2 MAP2K5 MCM9 LAMB1 GUCY1A2 SLC25A17 NCOA7 UBXN7 CAPN2 OLIG2 NR6A1 IYD BANK1 RBPJ NR1H4 BARX2 ENTPD4 IBTK SEC14L1 CPA3 SGCG HYCC1 ELOVL5 ELP1 SLX4IP CNTN6 RHBDD1 CHST11 PTPN4 PGRMC2 DPH6 HS6ST2 HNRNPA3 ANKS1B MBNL2 JADE1 MRPS18A MARCKS PRAG1 KCTD3 ATAD2B ARHGEF10 ANKRD55 SLC25A26 CSNK1E MPHOSPH9 SIX2 TXNL1 KERA IL1RAPL2 DTWD1 TBCA MGA RFX3 ST6GALNAC3 MYT1L SETX RBMS1 ADAM12 FAM135B MAN2A1 PSD3 EXOC2 FOXO3 LNPEP GBP5 ARL15 SENP6 FRG2B ATR TBC1D9 INTU PPARD CAND1 CD200R1L PRPF6 ACTBL2 LINGO2 ACSL3 GOLGA7 PHIP MAGEB18 FGGY LPGAT1 PRNP PCDH7 SRGAP1 PARN ITPRID2 NEO1 PCNX1 NUDT3 ARMH3 PABPC4L CENPK KIF26B SPACA1 SLC39A10 CTAGE1 MYO18A NDUFAF2 CECR2 PPARGC1A KIF2B GULP1 INCENP PPA2 PALMD HMBOX1 ANXA2 OR9Q1 NT5C2 ADGRL3 LGR6 LURAP1L C12orf57 NOCT CHD7 PKIA DDR1 PRRC2B TBL1X GIGYF2 GCNT1 CACNA2D4 CACNB2 RASAL2 ABLIM1 ACSM6 PLA2G4D PTPN21 CASD1 ARID1B PTPRT ZNF555 TPM1 CDH5 SUCNR1 TM7SF3 G3BP1 MAP3K2 MYO1B CSRP3 BCL11A PAX3 UGCG TRMT11 MFSD6 NKAIN3 P2RY1 SYNE1 FER1L6 SYNM SYN2 CYP27C1 ARB2A TPD52L1 KCTD16 EIF4G3 TBC1D2B ANO5 CENPC DST CFAP418 AK5 GXYLT2 MSL2 CLDN23 IREB2 EML6 LRRIQ1 SSBP2 TP53INP1 EXOC5 NRIP1 ARHGAP12 ARID2 IRAK1BP1 DCAF17 CHN2 AAK1 KCNV2 RPL22L1 UBE2E3 KLRB1 CXCL13 MYLK2 GNAI3 FNDC3A COLGALT2 ZEB2 GABPA CCL20 ST8SIA1 BHLHE22 NYNRIN EYS ARHGEF3 LDLRAD3 CXXC4 RELL1 ATPAF1 ANKRD34A PAK2 TRPM3 MITF CSRP2 CTCFL TBC1D1 DCN FRMPD1 ODF2L TOX2 PLEKHS1 TMC1 IGSF21 PRF1 GRAMD2B GFRAL VTCN1 SEMA3C NALF1 FMN1 HIVEP2 NAMPT IFNAR1 ADORA3 GSE1 CDS1 PPP1CB COL14A1 INTS6L EXTL3 INTS7 MRPL1 TRHDE SH3PXD2A KLF13 LAPTM5 RFPL4B DIAPH3 PRDM1 CAMK2D VRK1 PID1 MACC1 PDE1A TAFA4 ST8SIA2 RGMA GSR UBAP1 MYO9A WNK1 TXLNB B3GALT5 CPNE2 VEGFC FOXG1 PHC2 PLPP1 ESYT3 FREM1 SEMA3D DYRK2 FAT4 RNF216 AFAP1 POLR2M IL37 TTLL5 PTPRB SYTL5 CNKSR3 GBE1 USO1 TEK SSX2IP ARHGAP31 TCHH SCD5 TBL1XR1 MIB1 SOCS5 PLXNA4 LFNG GRIA2 LCA5 FAM222B TDRP SUSD1 SOX6 CD36 NPAS3 CCR7 GRM1 MAP10 HELQ EBF1 CPVL ELF1 TBC1D23 YWHAG LSM14A DMAC1 CDIN1 SDC3 HIVEP1 HSF2BP RCAN1 ELMOD1 CLXN EPHA3 DNAH5 ARSB SPSB4 PRDM12 LPIN3 SMAD1 VCAM1 PRKAG2 FBLN1 IQCK SMARCA1 ISM1 DCAF5 SRGAP2 RBMS3 SEMA5A CHRNA9 NR4A2 SEL1L3 A4GNT SPATA16 PSMD14 NKX6-1 IL15 HHIP AOPEP DET1 KRT23 PDCD6 POU2AF2 VWA5A AGO2 DIAPH1 HBP1 DRC8 LLPH CNTNAP5 MAN1C1 SPINT2 ENAH ANTXR2 KCNMA1 TCF12 AGTPBP1 RPA3 FOXI2 NINJ2 ETV5 KCNK13 RAB30 HPSE2 TNRC6B ATP6V1C2 MYC CAPN3 TSHZ3 MANSC1 HES1 PCDH18 SLC1A4 ROBO1 CAV3 ZNF75D HSD17B3 PKIG BTD CLINT1 ERMN FSD1L LRRC39 KRT7 SLC35D2 ZMYND8 MACF1 TAPT1 PTPRG BUD13 SLC24A3 ITGA1 RCHY1 ELMO1 HTR1B SERPINE3 CGNL1 ADRA1A ZC3H12C SIK3 KCNIP4 APOLD1 DAPP1 CDK14 RPTN FAXDC2 RPL10L HFM1 CEP170 MAST2 CREB5 CPA5 SENP8 MGLL MAD2L1 SOAT1 KLHL41 LNX1 FAM78A CADM2 CNNM2 CFI SEC24D CHST9 PDE9A NCAM1 DENND3 NTF3 LMO7 PDCD4 CHRM3 RABGAP1 RAB22A MCHR1 TEAD1 CXCL12 ACOX3 SRFBP1 AGBL4 POLR3A SUCLA2 OTOL1 TULP4 NEDD4 SFMBT2 FGF1 MYOD1 CUBN CLEC14A TMEM167A KIF17 AOX1 MAPKAP1 MNAT1 PIK3CB PRDM5 KIF13B RAB4A SGMS1 SH2B2 COL6A6 IFT80 TFPI PDE3A THG1L GALNT18 PCDH10 CD28 RPL15 IWS1 NFIA CDK13 PDK4 FAP DRD1 BMERB1 AFP TP53BP1 MYO1E DCDC2 CDC7 EEF2K IGSF10 NKTR PRKAR1A COX7A1 FOS VCL EHD4 TENT2 DPH5 BMPR2 ZNF334 OTOGL DUSP1 TTF2 ZSCAN9 SAMD3 NFE2L1 CT45A1 FRMD3 HIBADH VASH2 LIMD1 ROBO2 CEBPG KDM2B GYS2 RIMKLB MCPH1 MIS18A NEBL EYA4 FAM110B PROS1 DYNLRB1 TANC1 DPF3 PPP1R16B LONRF2 AXDND1 AOAH ASCC3 SNX16 ARMH4 SLC22A23 SPMIP3 SHANK2 LRRFIP1 NPEPPS MREG NXPH1 PCID2 DGKD ID4 MRAP RRAS2 STEAP1B REV1 FAF1 LRRC28 CLCN5 GALNT2 HERC3 SGCD GAREM1 PDGFD PTGFRN SPATS2 ARID1A TMEM61 SLC2A13 SIRAL1 CBFA2T2 CLVS1 DCX PNLIP NRP1 MAGEC3 ZNF568 BBX KLHL6 TOMM20 MORC2 CABLES1 ZBBX DSEL VTI1A SOBP TYW1B ANKRD11 RAF1 RASSF3 MSR1 TNFRSF21 SYNPR SLC30A7 PELI1 SCML4 CHMP2B FBXO34 CYB5R1 ANO4 HTR1F FST PHF14 REPS1 CASS4 NAA30 HERPUD1 TMED5 OLFM4 C4orf51 PRDM8 MTHFD2L DDAH1 RXRG CHRNA1 ERCC6L2 RAB11FIP2 NEK6 RASA1 EPB41L4B CDC14B SF3B5 PDZRN3 GRM8 RDX UBAP1L IPO8 AFDN BTRC KANK4 MYO15A COPS9 HSPH1 PARP16 GALNT15 ADAM23 ZNF804B ADAMTS1 MMP2 IFNG ZDHHC21 MCTP1 GNAL MAP3K14 FCRLA HECA TRMO ARHGEF28 TRIB2 POFUT1 C6 NTRK3 CEP112 DLD NETO1 GPC6 MAF DCUN1D1 MPC1 CEP162 DARS1 TNP1 LANCL1 NPTX2 BCAR3 CLEC16A KIAA1671 PIWIL4 ADO TES RRAGC COL24A1 BDH1 BCOR B3GALT1 PRR5 NXT1 BBOX1 SETBP1 GRIK1 LIMS1 DNAJB4 NR4A3 DSTN ITGB5 MAGI2 SGIP1 ASXL2 CASQ2 CARD11 FREM2 TMEM260 CALCRL SLC9A9 RUNX2 ZNF536 FANCC ADORA2B VWA8 COG2 C1GALT1 MB21D2 MAN1A2 ARHGAP20 ATP8A2 PTGIS MED27 ERI1 C11orf91 WDR70 GYG1 ST3GAL3 FOXN3 LMCD1 GNA13 RERE FSTL5 EPHA7 BCAT1 HGF IST1 CTBP2 INVS BMP7 NRK ADGRF1 ADAMTS20 ABCG1 GUCY1B1 STARD13 DNAH17 KANK2 SLC12A8 CNTNAP3 NEDD4L PPP3CA UBR4 SLAMF1 VAC14 PARM1 RNF220 MCC AGTR1 LIPC SLC38A1 ZNF609 CLASP1 FOCAD SLC35D4 SUPT3H CDYL UGT2A3 SACS TDO2 MPRIP TSEN2 FAM185A VEPH1 CCDC141 CUL3 ASXL1 MSS51 TTC28 MASP1 VXN RASSF4 EPC1 GADD45G PPARG TNRC6C KLRG1 CFH PDE5A ZFP36L1 RBBP8 SH3RF3 PAXBP1 PTHLH NRSN1 PLA2G5 GABRR2 PARP4 REEP1 KIAA1217 VPS13D NAF1 PEX1 REG4 ATP2C1 PTPRU ZFAND3 ATF7IP QKI NUDT11 SGCZ VWDE APCDD1 IGF2BP2 LMOD3 SSTR4 SLC35D1 F5 FYN MLIP CD27 PKD1L2 PTP4A2 BIN1 ATF3 HS6ST3 FOXO1 DTWD2 GRIK2 GSDMC DAPK1 PRR14L ACTRT1 WDFY3 S1PR1 FRYL ACACA BTBD9 DIPK2B ARPP21 FAM241A PDCD10 GADD45A USP3 TRPC4 GSDME RHOBTB3 COA4 COXFA4 TSPAN18 DUSP21 MATN2 RGMB ZDHHC17 KATNIP TMEFF2 GLUL FAM117B MAP3K1 TET2 VAPB PRKN STC2 PRSS12 DMD GBF1 TDRD9 MEOX1 LRATD2 GRB14 DGKG SYN3 PTPRR LMBRD1 SEMA3A UBE3B CTNNA2 ZNF302 CAVIN3 ATP11A EEA1 CRMP1 FKTN HSPB3 MYO3B CYTIP LAMA2 HMCN1 LRATD1 KLF12 GRK7 CCN6 CCDC200 ALDH1A3 CEP85L DACH1 AGAP1 LRP11 PLCE1 RAB18 CERS6 ETS1 AKAP6 SCAF8 NANOS1 ACTC1 GRIP1 OSER1 SAGE1 TMEM245 SCUBE1 KCTD2 C8orf34 CELA2A BCL2L10 SYTL2 RAI14 LIMCH1 MLYCD KIF13A CRPPA PKHD1 LOXL1 C1orf141 TMTC1 ZEB1 CABCOCO1 STAG1 SLC16A7 AKAP13 CCDC3 SCAMP1 XRN1 TYW1 NLGN1 SEMA3E ADGB FGFR1 C1D WDFY2 STRAP UBE2G2 GPR37 MAPK8 PDE4D ART3 ZDHHC13 CSMD1 CAPZA2 HDX DLGAP1 ABCC10 MANEA PBX3 NRXN1 KAT6B NALCN RYR3 SLC6A6 IL12RB1 SCARB2 INTS9 AFG2A SACK1B EDIL3 ZFHX4 MUSTN1 DNAI1 KBTBD8 ZNF385D TPTE ZBTB40 RNF11 TKTL2 TMPRSS5 CIROZ ASAP1 KLF3 TRIL MCTP2 MYO16 NAV1 FAM114A1 DAB2IP HS1BP3 BUB1B PTCH1 TLE1 COL19A1 CAV2 TIAM1 CRCP ZZZ3 LSM12 IGSF23 SNX9 TAS2R7 ERC2 ZNF680 PLAGL1 RASL11B ATE1 PLEKHA5 TMEM217 ZC3H8 POPDC3 LGALS8 HOXD13 LRFN5 YEATS2 ITGB8 OSBP IGFBP2 TECRL CDH1 BLCAP CXCR4 TIAM2 XPO4 PRR16 TANC2 ARID5B SGPP2 POM121L12 SERTAD2 ELAPOR2 ZNF804A KICS2 SLC13A3 TLCD4 RBM20 USP12 CCSER1 SATB1 GTF3A SIPA1L1 PLPP3 FNDC3B DHFR FSCB XPNPEP1 ANO6 PLK2 TERF1 SORCS2 ABCA4 TMEM132D CEP350 SULF1 PARD3B LIN9 TGIF1 BNC2 LRCH1 KIF2A FNBP1L CDH26 CELA2B ZNF365 MMUT DOP1B UGT8 NOTCH2 PIK3CA FRG1 FAM47B RASEF MRTFA TRAM2 RORA POFUT3 NCALD ARMC3 DBT TOM1L1 SC5D CEP128 RNGTT PDE2A EHBP1 KIF21A ZNF521 RNF13 ZNF585B MSX2 MRPL13 MTURN GK2 TTI1 TOX3 ADGRL2 NAV3 RTF2 NR3C2 RSRC1 NAB1 RAD51B EIF4E GALNT17 MBL2 ZNF507 ACBD6 MAGEA4 LIN7A CREBRF PSMD1 LATS2 NCKAP5L PKD2 USP25 MRPS11 EFHC1 ASB13 YPEL1 PITX2 UNC13B NKX2-5 CNBD2 SYT1 FAM124B WWOX DAAM1 EYA1 BMPER DPYSL2 ZNG1B FAM3D APC OLFML2B RNF121 JAKMIP2 TSPAN19 PRMT6 GCLC CHIA FAM81A CPD PICALM RUMY2 ZMAT4 NCOA3 DNM3 DZIP1L IRX5 BBS9 SALL3 RCN1 SERPINE2 PUM1 RALYL SDK1 RFXAP VWA5B1 IFT81 MAP3K7 RPRD1B DENND1A ZNF438 PCDH15 ITGA4 PPARGC1B ABCB5 HMHB1 SYNJ2 STK26 KCNT2 KDM4C SLC35G1 BRMS1L TMCC2 TXNDC16 CACNA2D1 STK24 KLF7 NECTIN1 CSMD3 CHD6 STT3B SPRY2 ZNF608 SLC27A2 THSD7A RANBP17 KIZ ANXA5 SPATS2L FBXO42 CD82 KCND3 PRSS23 PLEKHG1 KHDRBS3 SNTG1 ZBTB10 PLXDC2 MRPS28 WLS MED13L ZNF423 SMCHD1 SMPDL3A TTC3 TLE3 FBXO5 TRIM55 ABLIM3 POLR1F EIF2B3 JAZF1 TCF7L1 WSB1 RNF19A LOXL2 MEIOB FHIT RGL1 EML4 SULF2 UBE2E1 MYH13 SHROOM4 FURIN SLC45A1 ALG5 GNPDA1 SEPSECS TLCD4-RWDD3 TMEM51 SPTSSA CRISPLD2 ZNF518B ADAMTS5 PXDN RHOBTB1 TAOK1 QTRT1 PM20D2 COL6A3 FUT9 CERKL PDXDC1 SLC19A3 BPNT2 ADAMTS17 SLC31A1 TAFA2 SHB FZD6 ZNF704 PIK3R1 MEOX2 ADCY9 GRIA3 VPS51 WASL SECISBP2L SKP2 VPS8 ENTHD1 KALRN SSH2 ENPP1 STPG2 GALNT7 C1orf52 CT55 DYNLRB2 AHCY TRIM67 SMIM19 SNX19 ZNRF3 LAMA4 IQGAP1 MBOAT1 ZC3H15 TREM2 MKKS OR5K4 SNED1 THBS2 DYNC1I1 TEKT3 KIRREL3 ATF6 STIM2 NTNG1 OTUD1 FITM2 MRPS6 RPS29 NKAIN1 NRN1 MECOM NDST4 EVI2A JKAMP ZNF331 HHIPL2 ARHGAP17 PLXNA2 SLC38A9 AP4S1 IRS1 PTPN12 ANK2 JAM3 GJD2 AGBL1 HDGFL2 C16orf78 EPC2 SYNE3 SLCO3A1 TPST1 IMPG1 MTCL2 CCDC7 NOL4L RAD18 ZFPM2 PSMD6 HDAC2 ADAM10 MTMR7 SCAPER PAPSS1 FRZB THRAP3 RAPGEF1 COL25A1 IER5 SOCS3 DPP6 C3orf80 RAD52 PHEX TMEM74 FMR1 CHCHD6 UGT2B4 KSR2 EMC2 RELN TNIK ARHGAP5 ARL4C RTKN2 VGLL2 AUNIP TMEM131L ZPLD1 DRC4 ALDH18A1 KIF1B SATB2 KCNN3 ACKR3 DGKB CNTN4 ZBTB38 CD44 TASP1 FRMD4A PLD5 KLHL8 AGPAT5 GPD1L PREX1 HSH2D TTC39C ST7 ARHGAP25 SOX30 TAF1B TTI2 MTUS2 TM4SF1 ZRANB1 ICOS RHOB BCL2L11 YAP1 SLC26A4 CDH2 UBE2E2 STXBP6 KLHDC10 CELF2 APP ATP11B PRKCA CFAP299 GRIK5 RSPO3 RPAP3 HAO2 SRPK2 SMAD9 CYRIA MYPN CNOT6L TMEM161B FAM9B MAP1LC3C CDK6 SLC38A4 PDE7B FAM163A CDRT15L2 CAPZB POLA2 CIMIP1 ERC1 CFAP251 INHBB PCSK6 EIF2A CGGBP1 IGF1R LHFPL6 OTC THEMIS2 NALF2 MAP3K7CL JPH1 SLC7A14 YJU2B PIGX FGD4 LNPK HS2ST1 POR PDIA5 ARAP2 CDH18 RUBCNL SSU72 RRP15 DNAH9 IMPG2 NEK1 TTC14 CTU1 NUGGC PLD1 NYAP2 AEBP2 DHRS3 ASS1 ZBED4 DIXDC1 SUMF1 CTNNB1 SDC2 TMEM168 KIF2C KCNC2 NEURL1B LNX2 COPS8 VGLL3 C6orf118 GOLGA4 DPYD MRPS9 SLC38A2 NUP210 HTATIP2 MC4R FOXK1 ARL4A MON1B COL22A1 PTPRQ UPB1 GPD2 PCLAF TCF7L2 SHQ1 EPHB3 RIC1 CSMD2 GPR85 DNAH11 CCDC40 GPBP1 TTC39B FTO RERGL TRIP10 MARF1 TXNIP C1orf21 CCDC91 FRRS1 CAMSAP1 CCDC6 LRRC3B EDEM2 GALR1 TRDN USP1 BCKDHB MAP4 GPAM PHACTR2 MYO18B TSPAN9 CHL1 ADAM28 CLMN BBS5 MACROH2A1 SPAG16 SLAIN2 DYNC1I2 EPHB2 P3H2 ARMC9 PPP2R3A CACNA2D3 SHLD1 ZDHHC2 CDH8 CCDC198 SSH1 CTCF GPM6A RAB3D TOM1 TCEA3 PPM1H HMGN3 UBTD2 USP48 NECAB1 CRIM1 MID1 PAM KREMEN1 ZHX2 IFI16 SPON1 STAT3 XCL2 CDH13 SLC25A42 EPHA5 PPP2R2B TOGARAM2 TTC7B ALDH7A1 SEZ6 LMBR1 PKP1 BTBD3 ANKRD13A SLC44A3 KANK1 AIDA RFX8 CDH11 CRACR2A SLC2A12 CDH4 CIDEC SLC3A1 TIPARP KCNU1 ADAMTSL1 AFF4 SMC2 DOCK11 SI SP5 MTHFD1L MPDZ MSGN1 STUM GAS2 MALSU1 DOCK8 ATOH1 TSPAN11 PHLPP1 PLPPR1 RPN2 NAA11 RIT2 HMGCLL1 FLVCR2 PLAC1 TMEM178A ZNF106 ARHGAP15 LYST NTN1 AHR PRRX1 TMTC2 SASH1 DTNBP1 GFI1 POU1F1 THBD BCHE SARNP SLK ELOVL3 NIPAL1 SRP54 ANKRD30A MED9

Column: NIHMS1669194-supplement-19.xlsx-Suppl__Table_5-Unnamed_7
Caption: fusion-positive RH18 cells. The efficiency of FOXF1 knockdown was 90% (Suppl. Fig. S10A-B and **Suppl. Table 1**)
Genes (816): INVS USP31 ZC3H12C TMX3 RUNX2 RTL9 MYPN CDK14 CPLANE2 SPAG17 BMP7 TRAF3IP2 MEGF10 ARMC9 CDH22 ODAD2 IL20RB TMEM120B ABHD10 VAMP3 ANTXR2 PBX4 GLT8D2 TGFBR1 NINJ2 TMEM167B PLPP1 PLAC8 MYBPC1 FANK1 ZNF521 CT55 VGLL3 ADGRA3 FIBIN IRS1 SLC20A2 ABRA STARD13 LMOD2 KATNIP TMCC3 CNN3 KCNJ6 TLX3 ZBTB10 MED13L LRRN2 CD82 SKP2 GARRE1 ZNF644 BUB1B SFMBT2 TOM1 HEXB KIF17 OGDH FTCDNL1 MYO18A GRIA2 OR9Q1 MRPS18A MCPH1 ARSB NEK6 SCARA5 SPATS2L MUSK SPRY3 RIN2 KIAA1755 CRACD GXYLT2 ZNF334 MTURN HMGA2 SOX7 LAMC2 TUBE1 FRMD4A LY96 CTNNBL1 FGF1 PJA2 ADAMTS17 CPM SS18 DBX1 SLC13A4 CNKSR3 ARL4C BARHL2 CAND1 KIF2A MMP2 CAVIN4 SH3PXD2A CORO7 CT45A1 EPHA5 LUZP4 LRRN1 RFX8 CELA2A MCHR1 KDR TBC1D1 GALC RYR3 MANSC1 ENAH PPP2R3A CAPZA2 PTCH1 HSBP1 KDM8 CTLA4 LIMCH1 GPBP1 LYG1 NRIP1 GABRR2 BCL11A ALOX5AP PPARGC1A BCAT1 SEPSECS SYN2 BMPR2 GADD45A RNF112 ACVR2A NEUROD1 ANKRD50 MRPL46 SLC44A3 TDRP BCAR3 KIAA1217 TEX26 CHRNB3 CPD NMBR MANBAL ZNF365 ZNF536 RSU1 THSD4 SSTR4 ACVR1C KLF9 NHLRC3 PLEKHS1 PRDM9 AKT3 KLHL29 CEBPG SRGAP1 PGBD5 TCIM C1orf162 THEMIS2 CCDC3 PTPRR SERPINE3 VAPA DST PTGIS MED9 PVR RAD52 LAMA4 CECR2 CASQ2 MUSTN1 CGN KANK4 ADAM23 AUTS2 BLCAP PPM1H TMEM131 EYA4 ROBO2 PTGR1 WDR74 DOCK8 CACUL1 KCNS3 VAV3 FAM151B TYW5 KCNN3 STAG1 NRP1 NT5M PRR15 ANKRD33B FER1L6 BTRC GPC3 TMEM165 DHRS12 DCLK1 YJU2B COL8A1 CABLES1 H3-3A NYAP2 CASZ1 RPRD1B GPM6A CYBRD1 PARP1 AP4S1 TXNIP ASS1 PRRC2B FGFR2 R3HCC1 AGBL1 RNF150 BTBD3 MYRFL MN1 HEG1 TCP11 KIF13B HPS1 CCNO SUCNR1 CREB5 FYN TINAGL1 CDK17 SPATA12 LIN9 PLAC1 SYNE3 GSAP RUNX1 LRFN5 GNL3L ARHGAP25 BTD COLGALT2 NR2F2 RNF24 GNPDA1 PRL ITSN2 ANO4 PCNX1 ATAD2B BMERB1 CAPZB TMEM260 GATAD1 DAAM1 MMP20 MSS51 OR4D6 PARD3 PIEZO2 WDFY2 TMEM242 RAB31 DLD POPDC3 ZNF609 TP53I3 IST1 SETBP1 PCDH7 CTBP2 MAF IGFBP5 NEK2 GNA14 COBLL1 OLIG1 MARCKS RAPH1 DLG1 C4orf51 EIPR1 BCHE FAM133B MEF2A FAM3C ZFP36L1 C1orf198 ADAMTS1 SCARB2 ZBTB18 SP3 SYPL1 MCFD2 PPP1R14C PROX1 ZNF385D CEP44 DRD4 BCOR AKAP6 FGF14 CCSER1 LRTM1 RELL1 STOM ECHDC3 RAD51B PALM2AKAP2 CEP295NL COL4A1 SIM1 USP1 CIMIP1 ERC1 COL6A3 SATB2 GAD2 KICS2 WSB1 SYNJ2 MTUS2 ARID1B MPDZ CDC42EP2 RGMA RASL11A PHC2 RAP2B GSR TNIK AOAH RPL22L1 NAV3 AMBP EFHC1 IYD GSX1 HS6ST2 PGRMC2 JPH2 STEAP4 DRD1 STC1 KREMEN1 GOLGA7 TCF12 WBP2 QTMAN TTC17 PLAU RASSF10 SHB EDIL3 SOBP EMP1 CCDC188 EYA2 PDZRN3 AP5Z1 STBD1 BMF DNAH17 GJD2 ENPP1 ADAM19 CDPF1 NRROS FGGY FAM124B SDC2 FOXP1 FRZB MPC1 NCALD UBAC1 SH2B2 OLFM3 NCOR2 LAPTM5 NXN MOGAT1 ARHGAP31 KRR1 SYNE1 SOX14 CHRNA1 FAM174B SERINC5 ARID5B CRBN DUSP10 CACNA2D4 PSEN2 GADL1 FOXO1 MAP1LC3C ARID1A RFXAP PLEKHG1 UBE2G2 DGKB XIRP2 NR2E3 SLC6A6 GALK2 ADORA2A ADGRL2 SCHIP1 SLC38A1 ADAM12 DNM3 ETV4 LSM12 OTP PPP1R3B GGA2 SLC34A2 ADAMTSL1 PARP11 TBKBP1 CCL25 BACH2 WWTR1 FRMD4B SOCS1 EFNA5 SLC4A3 STUM AEBP2 PPCDC LRRFIP1 COG2 LOXL2 HPCAL1 BHLHE40 MORC3 CXCR4 ZNF648 ELF1 CR2 CDK13 AXDND1 ITPKB SNRPC GTF3A CSRP2 BARX2 TP53TG3F TBL1XR1 SPATA6 TUT7 JMJD1C CTTNBP2NL IL37 PCDH19 DICER1 FABP7 PIGW PTPRD CKAP4 HAS2 TTI2 ATP5PO LARGE1 NOS1 LDLRAD3 TSN KCNIP2 CD101 KLF5 ALG12 NUP210 ACSM6 UNC5B CAMK2D TMEM178A NPVF PDE4DIP INO80D ATP2A3 SIPA1L1 LAMC1 GAPVD1 LRIG1 KIF25 GBF1 SLC35F3 PCGF5 THBD FANCC AMPD3 PDE4D ABCG1 ACTRT1 SNX29 TBC1D9 AOPEP XRN1 DSEL TMTC2 GIT2 EXOC7 DMRT3 NTN5 STK33 SVIL BMPER TOX2 CYP39A1 DNAH5 ETNPPL PKN2 TFAP2B PLAGL1 TPST1 FOXN3 PBX1 FHL2 LIMD1 FGF18 LRRTM3 LRRC39 CDC42EP3 WNT11 GDF11 RBPJ SLC38A4 VCL TAB2 TOX3 CFAP157 HAO2 MRAP SELENON RTN4 OCLN NAV2 C1orf105 ECT2 CHD7 ZFHX3 PTCD2 PITX2 SERTAD2 MYO18B C9orf72 ITGA1 MAP3K4 TMEM217 RPA3 TENT2 TNFRSF19 RAB22A FHDC1 MAP4K4 SGIP1 KRT23 FAM13A GAS1 CCDC59 NRP2 FZD1 WDR1 CENPO MAN1A2 CDK6 CHSY1 TNFRSF21 FHIT ADGRB2 ZNF555 THBS1 UGT2A2 ZNF668 ALCAM PPP1CB IWS1 L1TD1 SCML4 COBL MCU PLCL1 CTNND1 JARID2 HAAO SOX5 CLCN5 CPNE2 SMARCA2 WDR70 GCA RCN1 CEP68 SRD5A1 RTKN2 ACKR3 PTPRU MICU2 A2ML1 XPNPEP1 CLPB ADGRL4 TAL2 COX7A1 PROM1 KNL1 RHBDD1 DENND3 KRT7 NCKAP5L BRINP1 MB21D2 ATP8B4 EPHA4 EXOC2 CYRIA LRRK1 INHBB FLCN CDH5 PXDN CELA3B HMGN5 ABCC4 ITIH5 HTR2B RCAN1 TGM2 FAM81A NFIB KANK1 KNOP1 RAPGEF1 CGNL1 KCNC2 ATF3 ZFAND3 MBL2 SLN IGSF21 MACF1 C20orf204 PTGFRN IFNG TMEM74 FRMD3 DBI SEMA3E GJA10 SPATA18 MBNL2 ARRDC4 CASS4 TNRC6C SACS LIPC FAM241A YWHAG TGFBR3 ELMO1 SC5D CCDC190 TREM2 AQP9 TLE4 HERPUD1 SORBS3 RAB8B CCND2 ALDH1B1 MDH2 SDK1 UBE2E3 NAALADL2 DMRT2 IER5 CAVIN2 A2M TMEM205 XKR9 PARD3B ACTL7B PKP1 CADM2 PHLDB2 ADAMTS14 LMO3 LCA5 DAPK1 PRKCE TMTC1 ADAMTS9 TRIM33 MTHFD2L CELF2 MAP3K14 ARHGAP12 WWOX ELAPOR2 SLC38A10 CBLN2 KCNIP4 CLINT1 TEK SHROOM4 SPSB4 ATF7IP LURAP1L TLE1 ASCC3 CPA3 SLC19A3 ZNF750 SDC3 FAM110B SPTSSA B3GALT5 KIF26B GHSR SSH1 MXD3 ETV1 ENTPD4 RHOB ZNF106 BCO1 TGFB2 ANKRD13A ACTN2 TMEFF2 CDON COL21A1 SPMIP3 ERICH1 RBFOX2 NAA11 SGCD TTN NPY FAM3D AFP LBH LMO7 ROBO1 GADD45G LNPK BMP5 USP29 ADAM28 GLDC ABLIM2 ALX4 DIXDC1 AGO2 RFPL4B TSHZ3 CD44 ADORA2B KCNMA1 CRISP1 GRIA3 NSMAF COL25A1 OPHN1 FAM135B PTPRG SAXO1 SORCS1 ARHGAP24 PODXL NTAN1 GPHN GALNT17 MIS18A PSD3 FGD4 ERG28 DARS1 CELA2B TLR5 RIPOR3 VWDE YPEL1 KCNJ2 EVX2 NAV1 RASEF SLC2A10 COL19A1 MID1 TULP4 SAMD3 RXRG TRIL ZNG1B FREM1 STMND1 STXBP6 HNRNPA3 SHISA2 RGMB ST8SIA2 SKOR1 GALNT15 ZNF407 AHCY WDR44 ZNF568 ATXN7L1 SYNPR

Column: NIHMS1669194-supplement-19.xlsx-Suppl__Table_6-Unnamed_1
Caption: fusion-positive RH18 cells. The efficiency of FOXF1 knockdown was 90% (Suppl. Fig. S10A-B and **Suppl. Table 1**)
Genes (178): ADAM10 PCNT COG2 RYR3 NTRK3 TULP4 RNF11 KIF1B PAFAH1B1 ELMO1 RBPJ MREG DST COBL MYLIP KCNN3 CSRNP2 POU4F1 MED13L LIPG CLCN5 FGFR2 MET CPD NCOA1 CTBP2 LRRFIP2 ADK ZCCHC14 KCND3 FTO FOXO1 COX7A1 C14orf132 SLC24A3 TBC1D9 DCX FRYL TFAP2B POPDC3 SLC38A1 RNF111 EYA2 CLASP2 PTPRD UBR2 SNAI1 DIO2 ALK CAAP1 ANKS1A CDC14B PKP4 CNR1 PTPRF RNGTT CHD7 AGTPBP1 TBCA WARS1 KDM4C PODXL RAB28 GOT2 CDC42EP3 ISCA1 SATB2 PPP3CA SYN2 CUL3 DIXDC1 CHRNB3 SEL1L3 SCAMP1 NKAIN1 FRY PARP1 ADRA2A STC2 ANK2 PLPP1 SLC27A6 TMEM260 DAPK1 PRMT2 MAN1C1 SH3GLB1 CDH3 CDH13 BLCAP DOCK9 FRMPD1 TEX14 GCA BRINP1 SLC46A3 KATNIP DHFR BCL2L13 ARHGAP26 MTMR4 TOX3 ABAT SMPDL3A CAMSAP1 ARHGAP25 OLFML2B TMEM120B PRRC2B PGBD5 SPATS2L BCL11A TSC22D2 AKT3 SGPL1 CDK2AP1 TEX2 CDYL OLIG2 MYCN RRAGD MYOD1 DIPK1A CELA2B WWOX TAGLN3 NELL1 FBXL5 GNB1 MYO1E BMERB1 ARHGAP6 DTWD1 ARRB1 CRMP1 CLIP1 PTBP2 ZBTB18 CDK14 BMP5 RGS17 ARL3 PPM1H ASCC3 NOAZFP KLF7 CLCN3 MMUT NPEPPS PLPPR1 GYPC DNMBP AKTIP MYOG CEP68 DDR1 TBCD TMEM131L PDZRN3 SGMS1 GADD45A PIGN GADD45G JARID2 PSEN2 TOM1L1 TXNIP HSBP1 MORC4 EFHD2 SPINT2 SUN2 PCSK6 ACO1 ARHGEF2 PITRM1 MEGF9 CHST8

Column: NIHMS1669194-supplement-19.xlsx-Suppl__Table_6-Unnamed_5
Caption: fusion-positive RH18 cells. The efficiency of FOXF1 knockdown was 90% (Suppl. Fig. S10A-B and **Suppl. Table 1**)
Genes (117): OLFML2B MYCN RNF11 WWOX PKP4 PPP3CA CDYL DST CDK14 CTBP2 CAMSAP1 SEL1L3 TOM1L1 ZBTB18 SGMS1 AKTIP CRMP1 CAAP1 POPDC3 CHRNB3 SMPDL3A COX7A1 CNR1 PODXL NOAZFP TFAP2B DIXDC1 GADD45G SCAMP1 NKAIN1 BRINP1 ACO1 FRMPD1 FTO FGFR2 CELA2B DCX FOXO1 RYR3 NTRK3 CDH13 TMEM260 SYN2 CDC42EP3 BLCAP CLCN5 ARHGAP25 AGTPBP1 TBCD KCNN3 POU4F1 GCA KIF1B KCND3 COG2 MEGF9 TSC22D2 ELMO1 MED13L GADD45A JARID2 GOT2 ALK FRY SLC27A6 MREG BMP5 PRRC2B ANK2 NELL1 NPEPPS WARS1 NCOA1 KDM4C PARP1 HSBP1 DAPK1 PGBD5 SPATS2L MYOD1 TBC1D9 PDZRN3 ABAT PLPP1 STC2 PSEN2 LRRFIP2 MET ADAM10 TBCA CPD DIO2 BCL2L13 CEP68 COBL DTWD1 BCL11A SPINT2 PCSK6 CHD7 ARHGAP26 ADRA2A TMEM131L DHFR SATB2 TOX3 EYA2 MAN1C1 SLC46A3 ASCC3 SLC38A1 TMEM120B PTPRD AKT3 OLIG2 MYO1E RBPJ

Column: NIHMS1669194-supplement-19.xlsx-Suppl__Table_6-Unnamed_9
Caption: fusion-positive RH18 cells. The efficiency of FOXF1 knockdown was 90% (Suppl. Fig. S10A-B and **Suppl. Table 1**)
Genes (74): KIF1B CDK14 PSEN2 GADD45A PGBD5 CDH13 AKT3 MAN1C1 DIO2 WWOX TBC1D9 TMEM260 PDZRN3 TSC22D2 MYOD1 COX7A1 SATB2 CPD BCL11A RBPJ CHRNB3 KCNN3 PARP1 GCA FRMPD1 FGFR2 HSBP1 KCND3 ASCC3 GADD45G PTPRD TBCD ANK2 ADAM10 ZBTB18 CDC42EP3 NKAIN1 PKP4 PRRC2B DIXDC1 CELA2B BLCAP SLC38A1 ARHGAP25 DST DAPK1 SPINT2 TFAP2B NELL1 COG2 JARID2 TMEM120B MYCN EYA2 ALK FOXO1 TBCA ABAT ELMO1 RYR3 SEL1L3 STC2 CHD7 COBL PODXL TOX3 SYN2 CDYL CEP68 SPATS2L CTBP2 MED13L POPDC3 CLCN5
